Paper: PMC4305174
Gene lists read by software from the paper's tables and supplementary files (Rummagene). Names were converted to human gene symbols, whatever the organism studied; row order is not kept.

Column: rstb20140074.nxml--gene
Caption: H19 in males only, because all of the CVS tissues tested retained monoallelic expression (**table 4**)  Summary of imprinting analysis in CVS tissues and term placenta. M, maternal expression; P, paternal expression. %, percentage of samples with monoallelic expression within informative samples; n.a., not availableIGF2IGF2RPHLDA2MESTH19DLK1MEG3PEG3PEG10GRB10SLC22A18PLAGL1CDKN1C
Genes (11): CDKN1C, DLK1, GRB10, IGF2, IGF2R, MEST, PEG10, PEG3, PHLDA2, PLAGL1, SLC67A1
